Gene lists read by software from the paper's tables and supplementary files (Rummagene). Names were converted to human gene symbols, whatever the organism studied; row order is not kept.

Genes (14): CXCL8, CEACAM6, NFE2L2, XBP1, PEX2, CCL5, DUSP6, JADE1, PIK3R1, CSF2, GATA3, IL11, DAPK3, LCN2
Column: 41467_2024_44902_MOESM1_ESM.pdf-0-Abbreviation

Genes (18): IGFBP2, TMEM88, ACTR2, PIR, LRRC26, PI3, HES6, VIM, NTF3, MMP11, CCL3, MMP7, CHI3L1, MAPT, MMP9, MGP, MMP2, AQP9
Column: 41467_2024_44902_MOESM1_ESM.pdf-2-Abbreviation

Genes (17): CSF2, JADE1, CXCL2, DUSP6, NFE2L2, IL11, AVL9, ATF3, CEACAM6, CXCL3, PEX2, XBP1, LCN2, CCL5, CXCL8, SDC1, GATA3
Column: 41467_2024_44902_MOESM2_ESM.pdf-2-PIK3R1

Genes (15): GATA3, CXCL8, NFE2L2, CXCL2, CEACAM6, PIK3R1, DUSP6, XBP1, CXCL3, DAPK3, PEX2, HBEGF, CCL5, LCN2, SDC1
Column: 41467_2024_44902_MOESM4_ESM.xlsx-Fig_4j-Unnamed_0

Paper: PMC10810808
